Paper: PMC6791853
Gene lists read by software from the paper's tables and supplementary files (Rummagene). Names were converted to human gene symbols, whatever the organism studied; row order is not kept.

Column: 41598_2019_Article_51462.nxml--Gene_names
Caption: ranked in the top 30 are presented in Fig. 4d and summarized in Table **1**  Mitochondria resident proteins showing a significant difference in expression due to GSTP-silencingUp-regulated proteinsMRPS36UQCR10COA3TOMM40Down-regulated proteinsPYCR2FAM162AREXO2SLC25A4SOD2MRPL13CLIC4NDUFB9
Genes (12): MRPL13, SLC25A4, TOMM40, COA3, KGD4, SOD2, UQCR10, FAM162A, NDUFB9, CLIC4, PYCR2, REXO2
